Gene lists read by software from the paper's tables and supplementary files (Rummagene). Names were converted to human gene symbols, whatever the organism studied; row order is not kept.

Genes (127): TSC1 SLX4 MET PALLD RAD51C BABAM1 ABRAXAS1 SDHD BMPR1A VHL PRKAR1A AKT1 TMEM127 POLD1 MSH6 APC POT1 PTCH1 CTNNA1 MAP3K6 EXT2 SDHAF2 BARD1 DIS3L2 MAX FANCI ERCC4 BRIP1 AXIN1 RHBDF2 CEBPA DDB2 CYLD RAD51D MRE11 MEN1 ATM FANCM CTR9 TGFBR1 MUTYH RECQL4 RAD54L CBL KIT PHOX2B SMARCA4 FANCD2 TERT HRAS WRN PTEN BRCA1 TRIM37 FLCN MLH1 XPA FANCC STK11 KLLN ALK POLH BRCA2 XRCC2 CDK4 CDC73 RINT1 SH2D1A CHEK2 MLH3 RET DICER1 SMAD4 DKC1 LIG4 SUFU GREM1 NBN BLM RUNX1 RTEL1 SDHB RB1 ATR NF1 FANCF SMARCE1 EXT1 FANCE TGFBR2 MITF AXIN2 RPS20 SMARCB1 MSH2 POLE CDKN1B BUB1B PMS2 MTAP ERCC5 WAS SDHA PDGFRA SDHC TP53 EGFR BAP1 RAD50 SEMA4A FANCB FANCL PALB2 PRSS1 CDH1 XPC NF2 SBDS GATA2 FH ERCC3 WT1 ERCC2 PTPN11 PIK3CA FANCA TSC2
Column: 13073_2017_430_MOESM2_ESM.xlsx-Sheet1-HGNC_Symbol
Caption: The Australian National Statement on ethical conduct in Human Research (**2**)  Gene List, which includes the list of candidate genes selected for the RoR process. (XLSX 60 kb)

Paper: PMC5408494
